Gene lists read by software from the paper's tables and supplementary files (Rummagene). Names were converted to human gene symbols, whatever the organism studied; row order is not kept.

Genes (5): UHMK1, FCHO2, ZNF254, TMEM121B, GPR20
Column: pps-0085-0146.nxml--Nearest_gene
Caption: In total, **1**  Associations with intra-pair differences in emotional problems in MZ twins reaching suggestive significance (p<1×10 5)UHMK1CECR6ZNF254FCHO2GPR20

Paper: PMC5079103
